Paper: PMC138845
Source: Rummagene, which extracts columns of genes from supplementary tables. Genes are given as human symbols even where the study used another organism, and not in the table's order.

Column: gb-2000-1-2-reviews0002.nxml--Unnamed_0
Caption: 33 genes within the approximately 2.2 Mb of the mouse chromosome 17 region (Table **4**)  Human genes with homologues mapping within the 2.2 Mb maximum mouse chromosome 17 homologous regionGeneANKRD3ZNF298ZNF295UMODL1ABCG1*TFF3 *TFF2TFF1TMPRSS3UBASH3ATSGA2*SLC37A1PDE9AWDR4NDUFV3PKNOX1*CBS*U2AF1CYRA *HSF2BPSNF1LK*H2BFSKIAAD179
Genes (15): ZBTB21 HSF2BP WDR4 U2AF1 RIPK4 UBASH3A PRDM15 NDUFV3 UMODL1 PDE9A TMPRSS3 TFF1 SLC37A1 H2BC12L TFF2
